Paper: PMC5894815
Gene lists read by software from the paper's tables and supplementary files (Rummagene). Names were converted to human gene symbols, whatever the organism studied; row order is not kept.

Column: v1.xml-Table_3-Gene
Genes (7): ARHGEF1, BCL9, CALM1, CYP24A1, ELN, NRG1, TGFBR3
